Source: Rummagene, which extracts columns of genes from supplementary tables. Genes are given as human symbols even where the study used another organism, and not in the table's order.

Genes (7): KRT4 KRT1 KRT3 KRT5 KRT9 KRT10 KRT7
Column: fphar-15-1362632.nxml-TABLE_2-N

Paper: PMC11222409
